Source: Rummagene, which extracts columns of genes from supplementary tables. Genes are given as human symbols even where the study used another organism, and not in the table's order.

Genes (9): ACTA2, COL1A1, COL3A1, FN1, GAPDH, SMAD2, SMAD3, TGFB1, TGFBR1
Column: 10020_2023_630_MOESM1_ESM.docx-1-Gene
Caption: from the National Center for Biotechnology Information (NCBI) GEO database (https://www.ncbi.nlm.nih.gov/geo/) and analyzed. The GSE**1**  Additional file 1: Figure S1. Flow cytometry assays for the expression of surface antigens CD105, CD73, CD90, CD45, CD34 and HLA-DR. Figure S2. Comparative analysis of the MSC-specific markers and transcripts in normal bone marrow MSC, untreated FB, MFB and FB-like cells.Normalization of potential batch effects using the SVA methods.Normalized mRNA expressionof MSC-specific surface antigens in normal bone marrow MSC, untreated FB, MFB and FB-like cells.Normalized mRNA expressionof osteogenic transcripts in normal bone marrow MSC, untreated FB, MFB and FB-like cells.Normalized mRNA expressionof secretory hematopoiesis-supporting factors in normal bone marrow MSC, untreated FB, MFB and FB-like cells. Figure S3. Differential analysis of transcriptome signatures between FB-like cells and untreated FB.Volcano plot displaying identified DEGs in FB-like cells compared with untreated FB by log2 foldchangeand adjusted P-value. A total of 840 DEGs were identified.Unsupervised clustering heatmap of the transcriptomic level of 21 FB/MFB-associated characteristic transcripts in FB-like cells and untreated FB.Validations of the expression of ACTA2, COL1A1, COL3A1 and FN1 in FB-like cells and untreated FB.KEGG annotations based on significantly up-regulated DEGsand significantly down-regulated DEGsin FB-like cells.Whole transcriptome-based GSEA analysis revealing a signature of inhibited TGF-β1 signaling pathway in FB-like cells. Figure S4. Exposure to pro-inflammatory cytokines induced SASP and up-regulated expression of pro-fibrotic cytokines in normal MSCs.Normal bone marrow MSCs were short-term/long-termcultured with or without pro-inflammatory cytokinesbefore being subjected to RNA-seq. Unsupervised clustering heatmap of the transcriptomic level of 30 SASP-associated cytokines in long-term cultured untreated MSC, long-term cultured treated MSC, short-term cultured untreated MSC, and short-term cultured treated MSC.Normalized mRNA expressionof pro-fibrotic cytokines of MSCs from each culture setting. Table S1. Details of included online datasets. Table S2. The primer and probe sequences for RT-qPCR assays. Table S3. Existing reports on MSC-mediated regulations on MFB

Paper: PMC10131436
